Paper: PMC13226250
Gene lists read by software from the paper's tables and supplementary files (Rummagene). Names were converted to human gene symbols, whatever the organism studied; row order is not kept.

Column: mmc3.xlsx-Table_S2_CellMarkers-Unnamed_6
Genes (1277): A1CF, AASS, ABCA1, ABCA6, ABCA8, ABCB1, ABCB11, ABCB4, ABCC1, ABCC2, ABCC3, ABCC9, ABCG1, ABI3BP, ABLIM1, ABLIM2, ABLIM3, ABR, ACACB, ACADSB, ACER2, ACER3, ACMSD, ACOT12, ACSL1, ACSM2A, ACSM2B, ACSM3, ACSS3, ACTA2, ADAMTS1, ADAMTS12, ADAMTS13, ADAMTS17, ADAMTS18, ADAMTS2, ADAMTS9, ADAMTSL1, ADAMTSL2, ADAP2, ADARB2, ADCY1, ADCY3, ADCY5, ADCY9, ADD3, ADGRA3, ADGRB3, ADGRE2, ADGRE5, ADGRF5, ADGRG6, ADGRL2, ADGRL4, ADGRV1, ADH1B, ADH4, ADK, ADRA1A, AFAP1L1, AFF1, AFM, AGBL4, AGMO, AGT, AGTR1, AGXT, AIG1, AJAP1, AKAP12, AKAP7, AKNA, AKR1C8, AKR1D1, AKT3, ALB, ALCAM, ALDH1A2, ALDH1L1, ALDOB, ALLC, ALOX5, AMBP, AMDHD1, ANGPT1, ANGPTL4, ANK2, ANK3, ANKH, ANKRD44, ANKS1A, ANKS1B, ANO3, ANTXR1, ANXA2, ANXA4, AOAH, AOX1, AP2A2, APBA1, APBA2, APBB1IP, APBB2, APCS, APOA1, APOA2, APOB, APOC1, APOC2, APP, AQP1, AR, ARFGEF3, ARG1, ARGLU1, ARHGAP10, ARHGAP15, ARHGAP18, ARHGAP24, ARHGAP25, ARHGAP26, ARHGAP31, ARHGAP6, ARHGEF10L, ARHGEF18, ARHGEF26, ARHGEF7, ARID5B, ARL15, ASAP1, ASAP2, ASGR1, ASL, ASS1, ASXL3, ATF6, ATG7, ATP10A, ATP13A4, ATP1A1, ATP1B3, ATP8A1, ATP8A2, ATP8B1, ATRNL1, AUTS2, AXL, BAAT, BACE2, BASP1, BCKDHB, BCL11B, BCL2, BCL2L1, BCO2, BDH1, BHMT, BHMT2, BICC1, BMP5, BMP6, BMPER, BMPR1B, BMPR2, BNC2, BNIP3L, BRINP1, BTNL9, C1QTNF1, C1orf21, C4BPB, C5, C7, CA5A, CABLES1, CACNA1B, CACNA1C, CACNA1D, CACNA2D1, CACNB2, CADM2, CADPS, CALCRL, CALD1, CALN1, CALR, CAMK2B, CAMK4, CARD11, CARMIL1, CASR, CAVIN2, CBFA2T2, CBLB, CCBE1, CCDC102B, CCDC198, CCDC3, CCDC88A, CCDC88C, CCL14, CCN1, CCN2, CCND3, CCSER1, CD163, CD163L1, CD24, CD247, CD36, CD44, CD53, CD63, CD69, CD74, CD84, CD86, CD96, CDC14A, CDC14B, CDC42SE2, CDH1, CDH12, CDH18, CDH19, CDH6, CDH9, CDHR3, CDK14, CDK17, CDO1, CECR2, CELF2, CEMIP2, CEP112, CFAP221, CFH, CFHR3, CFTR, CHKA, CHST11, CHST15, CHST4, CHST9, CHSY1, CHSY3, CLEC1A, CLEC1B, CLEC2D, CLEC4M, CLEC7A, CLIC4, CLIC6, CLMN, CLNK, CLSTN2, CLU, CLVS1, CMKLR1, CMTM7, CNOT6L, CNST, CNTLN, CNTN4, CNTN6, CNTNAP2, CNTNAP3B, CNTNAP5, COBL, COBLL1, COL14A1, COL1A2, COL25A1, COL3A1, COL4A1, COL4A2, COL4A4, COL5A1, COL5A2, COL6A1, COL6A2, COL6A3, COL8A1, COLEC10, COLEC11, CPE, CPEB4, CPED1, CPM, CPS1, CPT1A, CPVL, CR1, CREB5, CRHBP, CRIM1, CRISPLD2, CRP, CRY1, CRYBG1, CRYL1, CSF1R, CSF2RA, CSF3R, CSGALNACT1, CTBP2, CTDSPL, CTH, CTNNA2, CTNNA3, CTNND2, CTPS1, CTSB, CTSC, CTSL, CTSS, CTTNBP2, CTTNBP2NL, CUX2, CXCL12, CXCL2, CYBB, CYP2A6, CYP2B6, CYP2C18, CYP2C19, CYP2C8, CYP2C9, CYP2E1, CYP3A4, CYP3A43, CYP3A5, CYP4F3, CYRIA, CYRIB, CYTIP, CYYR1, DAAM2, DACH1, DACH2, DAPK1, DCC, DCDC2, DCLK1, DCLK2, DCN, DEFB1, DENND2A, DENND2B, DENND3, DENND4C, DGKG, DGKH, DISC1, DLC1, DLGAP2, DMD, DMGDH, DMXL2, DNAAF9, DNASE1L3, DOCK10, DOCK11, DOCK2, DOCK3, DOCK4, DOCK6, DOCK8, DOCK9, DOK6, DPP10, DPP6, DPYS, DPYSL3, DSCAM, DSCAML1, DSE, DTNA, EBNA1BP2, ECHDC2, EDA, EDNRB, EEPD1, EFNA5, EFNB2, EGFL7, EGFR, EHF, ELK3, ELL2, ELMO1, ELN, ELOVL7, EMB, EMCN, EML1, ENAH, ENG, ENPP1, ENTPD1, EPAS1, EPB41L1, EPB41L2, EPB41L3, EPB41L4A, EPB41L4B, EPHA3, EPHA4, EPHA5, EPHA6, EPS8, ERBB4, ERC1, ERG, ERN1, ERRFI1, ESR1, ESRRG, ETS1, ETV6, EVA1C, EXOC6, EXT1, F5, F8, FAM171A1, FAM53B, FAR2, FAT4, FBLN5, FBN1, FBP1, FBXL7, FCHO2, FCHSD2, FCN2, FCN3, FGA, FGB, FGD2, FGD5, FGF12, FGF13, FGF14, FGFR1, FGFR2, FGG, FGGY, FGL1, FGL2, FHIP1A, FHL1, FHOD3, FIGN, FILIP1, FILIP1L, FKBP5, FLI1, FLRT2, FLT1, FMN1, FMN2, FMNL2, FMO3, FMO5, FNBP1, FNIP2, FOXN3, FOXO1, FOXP2, FPR3, FRAS1, FRMD4A, FRMD4B, FXYD2, FYB1, FYB2, FYN, G6PC1, GAB2, GABRB3, GADD45G, GALNT13, GALNT17, GALNT18, GALNT7, GANC, GAS2, GAS7, GATA6, GC, GCNT1, GDA, GDAP1, GHR, GIMAP8, GLIS3, GLS, GLYAT, GNA13, GNA14, GNG2, GNGT1, GOT1, GPAT3, GPC6, GPHN, GPM6A, GPR137B, GPRIN3, GPT2, GRB10, GRB14, GRB2, GREM2, GRHL2, GRIA2, GRID1, GRIK2, GRIP1, GRK3, GRK5, GRM3, GRM8, GRP, GTF2IRD1, GUCY1A1, GUCY1A2, GULP1, GYS2, HAL, HAMP, HAND2, HAO1, HCK, HCLS1, HDAC9, HECW2, HEG1, HERC1, HES1, HGD, HGF, HHIP, HIF3A, HIP1, HKDC1, HLA-DRA, HLA-E, HLF, HMBOX1, HMCN1, HMGCS1, HMGCS2, HNF1B, HP, HPD, HPGD, HPN, HSP90B1, HSPG2, ICA1, IDO2, IFITM10, IGF1R, IGF2BP2, IGFBP1, IGFBP3, IGFBP7, IKZF1, IKZF3, IL10RA, IL18, IL1RAP, IL1RAPL2, IL33, IL6R, IL7R, INPP4A, INPP4B, INPP5D, INSIG1, INSR, IPCEF1, IQGAP1, IRAK3, IRS2, ITGA2, ITGA4, ITGA9, ITGAL, ITGAV, ITGB1, ITGB8, ITGBL1, ITK, ITPKB, ITPR2, ITPRIP, JAK2, JAKMIP2, JARID2, JAZF1, JDP2, KALRN, KAZN, KCNAB2, KCNB2, KCNH7, KCNH8, KCNJ15, KCNJ16, KCNMA1, KCNMB2, KCNN2, KCNQ3, KCNS3, KCNT2, KCTD8, KDR, KHDRBS2, KIAA1217, KIFC3, KLF12, KLF7, KLHL29, KLHL5, KLHL6, KMO, KYNU, LAMA2, LAMB1, LAMC1, LAMC3, LAPTM5, LBP, LCP1, LCP2, LDB2, LDLRAD3, LDLRAD4, LEPR, LGMN, LHFPL2, LHFPL6, LIFR, LILRB5, LIMCH1, LINGO2, LMCD1, LONP2, LPAR1, LPAR6, LPCAT2, LRG1, LRP1B, LRRC7, LRRK1, LSAMP, LTBP1, LYN, LYVE1, MACC1, MACF1, MACROD2, MACROH2A1, MAGI2, MAMDC2, MAML2, MAN1C1, MANBA, MAP1B, MAP2, MAP3K21, MAP3K5, MAP3K8, MAPK10, MARCO, MAT1A, MBNL2, MCF2L2, MCTP1, MCTP2, MCU, ME1, MECOM, MEF2C, MEIS1, MEIS2, MERTK, MFSD1, MGAT4C, MGMT, MID1, MINDY4, MITF, MLIP, MLLT3, MLXIPL, MMP16, MMRN1, MPPED2, MRC1, MS4A4A, MS4A4E, MS4A6A, MS4A7, MSI2, MSR1, MSRB3, MT-ATP6, MT-ATP8, MT-CO1, MT-CO2, MT-CO3, MT-CYB, MT-ND1, MT-ND2, MT-ND3, MT-ND4, MT-ND4L, MT-ND5, MT2A, MTCL1, MTHFD1, MTHFD2L, MTMR7, MTSS1, MVB12B, MYBL1, MYEF2, MYH10, MYO10, MYO1B, MYO1D, MYO1F, MYO5A, MYO9A, MYO9B, MYOF, MYOM1, MYRIP, MYT1L, N4BP2L1, NALCN, NALF1, NAMPT, NAV3, NBEA, NCALD, NCAM1, NCEH1, NCK2, NCKAP1L, NCKAP5, NCOA3, NCOA7, NDST3, NEBL, NEDD9, NEGR1, NEURL1B, NEXN, NFASC, NFATC2, NHSL2, NIBAN1, NID1, NKAIN2, NLGN1, NLGN4X, NLRP1, NNMT, NOL4, NOS1AP, NOSTRIN, NOTCH4, NOVA1, NPAS3, NPL, NR1H4, NR5A2, NRCAM, NREP, NRG1, NRG3, NRP1, NRP2, NRSN1, NRXN1, NRXN3, NSUN6, NTN4, NUAK1, NXN, OAT, ODF2L, OIT3, ORM1, ORM2, OSBPL10, OSBPL11, OSBPL9, OSMR, P3H2, P4HA1, PACS1, PACSIN2, PAG1, PAH, PAK3, PALD1, PALLD, PAM, PAMR1, PAPSS2, PARP8, PARVA, PBX1, PCBP3, PCDH9, PCED1B, PCK1, PCLO, PCNX2, PCSK2, PCSK5, PCSK6, PDE10A, PDE1A, PDE2A, PDE3A, PDE3B, PDE4B, PDE4D, PDE7A, PDE7B, PDE8B, PDGFC, PDGFD, PDGFRA, PDGFRB, PDK4, PDLIM1, PDLIM3, PDZRN3, PDZRN4, PEAK1, PECAM1, PELI1, PELI2, PEPD, PFKFB1, PFKFB3, PGM5, PHACTR1, PID1, PIK3C2A, PIK3C2G, PIK3R1, PIK3R3, PIK3R5, PIP4K2A, PITPNC1, PKHD1, PKHD1L1, PLA2G5, PLA2R1, PLCB1, PLCG2, PLCXD3, PLEKHA1, PLEKHG1, PLEKHH2, PLIN2, PLIN5, PLPP1, PLPP3, PLSCR4, PLXDC2, PLXNA2, PLXND1, PMEPA1, PNPLA3, PPARG, PPARGC1A, PPFIBP1, PPM1E, PPM1L, PPP1CB, PPP1R16B, PPP1R17, PPP1R9A, PPP2R1B, PPP2R2A, PPP2R2B, PPP2R5C, PPP4R4, PRDX6, PREX1, PREX2, PRICKLE1, PRICKLE2, PRKAG2, PRKCB, PRKCE, PRKCH, PRKCQ, PRKG1, PROM1, PROX1, PRR16, PRSS23, PSAP, PSD3, PSMA1, PSTPIP2, PTEN, PTGR1, PTH1R, PTK2B, PTP4A1, PTPN12, PTPN13, PTPN14, PTPN22, PTPRB, PTPRC, PTPRD, PTPRE, PTPRG, PTPRJ, PTPRM, PTPRN2, PTPRO, PTPRR, PTPRS, PTPRT, PYHIN1, QKI, QSOX1, RAB20, RAB31, RAB3IP, RAB8B, RALGAPA2, RALYL, RAMP1, RAMP3, RARB, RASA2, RASAL2, RASEF, RASGRP3, RASSF8, RBM47, RBMS2, RBMS3, RBP4, RCAN2, RCL1, RCSD1, RDX, RELN, RERG, RFX3, RGL1, RGN, RGS1, RGS17, RGS7, RGS7BP, RHEX, RHOH, RHOJ, RIC8B, RILPL2, RIMS2, RIN2, RIN3, RIPOR2, RIPOR3, RNASET2, RNF144B, RNF149, RNF150, RNF152, ROBO1, ROBO2, ROR2, RORA, RPGR, RPL37A, RPL41, RREB1, RUNX1, RUNX1T1, RUNX2, RUNX3, RYR2, SAA1, SAA2, SAA4, SAMD3, SAMHD1, SAMSN1, SASH1, SAT1, SCD5, SCML4, SCN3A, SCN7A, SCP2, SCTR, SDC3, SDK1, SDK2, SDS, SEC14L1, SEL1L3, SEMA3E, SEMA4D, SEMA5A, SEMA6A, SEMA6D, SERGEF, SERPINA1, SERPINA3, SERPINE1, SFMBT2, SGCD, SGCE, SGIP1, SH2B3, SH3BGRL, SH3BP5, SH3PXD2B, SH3RF3, SH3TC1, SH3YL1, SHANK2, SHANK3, SHISA9, SHROOM3, SHROOM4, SIGLEC1, SIK2, SINHCAF, SKAP1, SKAP2, SLA, SLC11A1, SLC12A2, SLC13A5, SLC16A7, SLC17A4, SLC1A1, SLC1A2, SLC1A3, SLC22A25, SLC22A7, SLC23A2, SLC24A3, SLC25A15, SLC26A5, SLC27A2, SLC2A3, SLC2A9, SLC35F3, SLC38A1, SLC38A4, SLC39A14, SLC44A3, SLC4A7, SLC5A1, SLC7A2, SLC7A5, SLC8A1, SLC9A9, SLC9C1, SLCO1B1, SLCO1B3, SLCO2B1, SLCO3A1, SLFN12L, SLIT2, SMAD6, SMAD9, SMAP2, SMCHD1, SMOC1, SMOC2, SMYD3, SNAP25, SNCAIP, SNED1, SNTB1, SNTB2, SNTG1, SNTG2, SNX29, SNX8, SNX9, SOBP, SORBS1, SORBS2, SORL1, SOX5, SOX6, SPAG16, SPARC, SPHKAP, SPIDR, SPP1, SPRED1, SPTLC2, SRD5A1, SRGAP1, SRGAP2, SRGN, SRPX2, SRRM2, SRRM4, SSBP2, SSH2, ST18, ST3GAL6, ST6GAL1, ST6GAL2, ST6GALNAC3, ST8SIA4, ST8SIA6, STAB1, STAB2, STAT4, STEAP4, STK10, STK17B, STK32A, STK33, STK39, STK4, STOX2, STXBP5L, SUGCT, SULT2A1, SUSD6, SV2B, SVEP1, SYBU, SYK, SYN2, SYNJ2, SYNPO2, SYT1, SYT14, SYTL2, SYTL3, SYTL5, TACC1, TACC2, TANC1, TANC2, TAT, TBC1D16, TBC1D22A, TBC1D4, TBC1D8, TBXAS1, TC2N, TCF4, TCF7L1, TDO2, TEK, TENM1, TENM2, TENM3, TET3, TFEC, TGFBR3, THBS1, THEMIS, THRB, THSD4, THSD7A, TIAM1, TIMP1, TIMP3, TLCD4, TLE1, TLR2, TM4SF4, TMCC3, TMEM108, TMEM132D, TMEM156, TMEM163, TMEM178B, TMEM255B, TMEM44, TMOD1, TMTC1, TMTC2, TNFAIP2, TNFAIP8, TNFRSF21, TNR, TNS1, TNXB, TOP6BL, TOX, TOX2, TPK1, TPM1, TPRG1, TRERF1, TRPS1, TSC22D1, TSPAN5, TSPAN7, TTC39C, TTN, TTR, TUSC3, TXK, UBASH3B, UGCG, UNC5C, UNC79, UNC80, UPB1, UPP1, USP13, USP53, USP9Y, UST, UTRN, UTY, VAV3, VCAM1, VCL, VEGFC, VEPH1, VSIG4, VTN, VWA8, VWDE, VWF, WARS1, WDFY4, WDR72, WIPF1, WNK2, WSB1, WWC1, WWTR1, XKR4, XKR6, XYLT1, YES1, ZBTB16, ZBTB46, ZC3H13, ZEB1, ZEB2, ZFAND5, ZFHX3, ZFPM2, ZNF19, ZNF385B, ZNF385D, ZNF462, ZNF521, ZNF608, ZNF710, ZNF831, ZSWIM5
